Paper: PMC5171698
Source: Rummagene, which extracts columns of genes from supplementary tables. Genes are given as human symbols even where the study used another organism, and not in the table's order.

Column: supp_mcs.a001388_TableS1.xls-Global-Gene_Summary; supp_mcs.a001388_TableS1.xls-Global-Annovar_Gene_refGene
Caption: Supplemental Material
Genes (275): ABCA2, ABO, ABTB3, ACSM2A, ADAMTS17, ADCK5, ADM2, AHNAK2, AK9, ALDH1B1, ALDH3A2, ALDH3B1, ANGPTL1, ANKS1A, ANO7, ANXA4, AQP7, ARHGEF17, ART5, ASB10, ASCL1, ASPDH, ASPHD1, ATF7IP2, ATP11B, ATRX, B3GNT6, BAIAP2L2, BCKDHA, BHLHE22, BRI3BP, C17orf100, C6, C7, CACNA1A, CCDC33, CCNQ, CCZ1, CD163L1, CDH2, CDHR2, CHD3, CHD5, CHRFAM7A, CHRNA7, CILP, CKAP4, CLEC11A, CMC1, COL11A2, COL18A1, COL24A1, CPO, CPSF1, CRIM1, CYP3A5, CYP4F8, DCAF7, DHDH, DMPK, DNAH12, DNAI3, DNHD1, EFCAB12, ENTREP1, EPG5, ERICH6B, EVC2, FAM120C, FAM217A, FARSB, FBN1, FHL3, FKBP11, FLNC, FNDC9, FOXD4L4, FOXD4L5, FOXF1, FRG1, FRMPD3, GCM2, GCNT2, GMCL1, GOLGA6C, GOLGA6L2, GPHB5, GRIN3B, H2BW2, HADH, HBZ, HCRT, HNF1A, HOMEZ, HOXB1, HRCT1, ICOSLG, IGSF9, IL34, IRF2BPL, ITGA10, ITGB2, JARID2, KANK3, KCTD16, KCTD19, KIF21A, KMT2B, KRT1, KRT2, KRT24, KRTAP10-2, KRTAP13-2, KRTAP5-5, KRTAP5-8, LDLR, LLGL1, LMAN1, LRP5, LRRC49, LRRIQ1, LSR, MAML2, MARK4, MBD3, MEGF8, MFHAS1, MGAT4A, MMP28, MPP3, MRPL2, MS4A14, MTCL1, MTMR11, MTR, MUC19, MUC6, MYO3B, NATD1, NBPF9, NCAM1, NCOA3, NCOR2, NEB, NFATC4, NGEF, NHSL1, NOX1, NR2E3, NUDT11, NUDT18, NXPH4, OLFM1, OLIG1, OR13C2, OR13C5, OR5M1, OR7G3, ORAI1, OTUD7A, P2RX7, PALM2AKAP2, PCDHGC3, PHF2, PHLDA1, PKD1L3, PKP4, PLEKHA2, PMP22, POR, POU3F3, PRB3, PRIM2, PRKD2, PRKDC, PRKN, PROS1, PRRT4, PRX, PTCH2, PTCHD3, PTPRZ1, QRICH2, QTMAN, RAD51AP2, RALY, RBIS, RBM28, RBMX, RBMXL3, REC8, RIBC2, RIMBP3, RMND1, RP1L1, RTN3, RTTN, SALL1, SCARF2, SETBP1, SFRP1, SH2D5, SH3PXD2B, SHE, SHROOM4, SLC28A2, SLC36A3, SLC37A4, SLC38A10, SLC9A5, SMPD1, SNRK, SNRNP200, SNTA1, SNTG2, SOX11, SP100, SPATA31C1, SPMIP7, SPRR3, SRRM2, STRC, SVIL, SYN2, SYNE4, TAF15, TBC1D31, TCHH, TENM1, TGIF1, TICAM1, TMEM125, TMEM151B, TMEM175, TMPRSS6, TNS2, TOP6BL, TOX2, TRAK1, TRIM29, TRIOBP, TRPS1, TSEN2, TSPOAP1, TSPYL2, TTLL2, UAP1, USP24, USP36, VCX, VPS11, VTA1, WDR37, YKT6, YTHDF3, ZBTB33, ZBTB49, ZC3HC1, ZDHHC3, ZFHX3, ZNF384, ZNF408, ZNF443, ZNF480, ZNF501, ZNF516, ZNF518A, ZNF527, ZNF543, ZNF548, ZNF579, ZNF772, ZNF98, ZP3, ZRSR2

Column: supp_mcs.a001388_TableS1.xls-Global-Annovar_Gene_knownGene
Caption: Supplemental Material
Genes (273): ABCA2, ABO, ABTB3, ACSM2A, ADAMTS17, ADCK5, ADM2, AHNAK2, AK9, ALDH1B1, ALDH3A2, ALDH3B1, ANGPTL1, ANKS1A, ANO7, ANXA4, AQP7, ARHGEF17, ART5, ASB10, ASCL1, ASPDH, ASPHD1, ATF7IP2, ATP11B, ATRX, B3GNT6, BAIAP2L2, BCKDHA, BHLHE22, BRI3BP, C17orf100, C6, C7, CACNA1A, CCDC33, CCNQ, CCZ1, CD163L1, CDH2, CDHR2, CHD3, CHD5, CHRFAM7A, CHRNA7, CILP, CKAP4, CLEC11A, CMC1, COL11A2, COL18A1, COL24A1, CPO, CPSF1, CRIM1, CYP3A5, CYP4F8, DCAF7, DHDH, DMPK, DNAH12, DNAI3, DNHD1, EFCAB12, ENTREP1, EPG5, ERICH6B, EVC2, FAM120C, FAM217A, FARSB, FBN1, FHL3, FKBP11, FLNC, FNDC9, FOXD4L5, FOXF1, FRG1, GCM2, GCNT2, GMCL1, GOLGA6C, GPHB5, GRIN3B, H2BW2, HADH, HBZ, HCRT, HNF1A, HOMEZ, HOXB1, HRCT1, ICOSLG, IGSF9, IL34, IRF2BPL, ITGA10, ITGB2, JARID2, KANK3, KCNJ12, KCTD16, KCTD19, KIF21A, KMT2B, KRT1, KRT2, KRT24, KRTAP10-2, KRTAP13-2, KRTAP5-5, KRTAP5-8, LDLR, LLGL1, LMAN1, LRP5, LRRC49, LRRIQ1, LSR, MAML2, MARK4, MBD3, MEGF8, MFHAS1, MGAT4A, MMP28, MPP3, MRPL2, MS4A14, MTCL1, MTMR11, MTR, MUC6, MYO3B, NATD1, NCOA3, NCOR2, NEB, NFATC4, NGEF, NHSL1, NOX1, NR2E3, NUDT11, NUDT18, NXPH4, OLFM1, OLIG1, OR13C2, OR13C5, OR5M1, OR7G3, ORAI1, OTUD7A, P2RX7, PALM2AKAP2, PCDHGC3, PHF2, PHLDA1, PKD1L3, PKP4, PLEKHA2, PMP22, POR, POU3F3, PRB3, PRIM2, PRKD2, PRKDC, PRKN, PROS1, PRRT4, PRX, PTCH2, PTCHD3, PTPRZ1, QRICH2, QTMAN, RAD51AP2, RALY, RBIS, RBM28, RBMX, RBMXL3, REC8, RHOXF2B, RIBC2, RIMBP3, RIMBP3C, RMND1, RP1L1, RTN3, RTTN, SALL1, SCARF2, SETBP1, SFRP1, SH2D5, SH3PXD2B, SHE, SHROOM4, SLC28A2, SLC36A3, SLC37A4, SLC38A10, SLC9A5, SMPD1, SNRK, SNRNP200, SNTA1, SNTG2, SOX11, SP100, SPATA31C1, SPMIP7, SPRR3, SRRM2, STRC, SVIL, SYN2, SYNE4, TAF15, TBC1D31, TCHH, TENM1, TGIF1, TICAM1, TMEM125, TMEM151B, TMEM175, TMPRSS6, TNS2, TOP6BL, TOX2, TP53TG3B, TRAK1, TRIM29, TRIOBP, TRPS1, TSEN2, TSPOAP1, TSPYL2, TTLL2, UAP1, USP24, USP36, VCX, VPS11, VTA1, WDR37, YKT6, YTHDF3, ZBTB33, ZBTB49, ZC3HC1, ZDHHC3, ZFHX3, ZNF384, ZNF408, ZNF443, ZNF480, ZNF501, ZNF516, ZNF518A, ZNF527, ZNF543, ZNF548, ZNF579, ZNF772, ZNF98, ZP3, ZRSR2

Column: supp_mcs.a001388_TableS1.xls-Global-Annovar_Gene_wgEncodeGencodeBasicV19
Caption: Supplemental Material
Genes (274): ABCA2, ABO, ABTB3, ACSM2A, ADAMTS17, ADCK5, ADM2, AHNAK2, AK9, ALDH1B1, ALDH3B1, ANGPTL1, ANKS1A, ANO7, ANXA4, AQP7, ARHGEF17, ART5, ASB10, ASCL1, ASPDH, ASPHD1, ATF7IP2, ATP11B, ATRX, BAIAP2L2, BCKDHA, BHLHE22, BRI3BP, C17orf100, C6, C7, CACNA1A, CCDC33, CCNQ, CCZ1, CD163L1, CDH2, CDHR2, CHD3, CHD5, CHRFAM7A, CHRNA7, CILP, CKAP4, CLEC11A, CMC1, COL11A2, COL18A1, COL24A1, CPO, CRIM1, CYP3A5, CYP4F8, DCAF7, DHDH, DMPK, DNAH12, DNAI3, DNHD1, EFCAB12, ENTREP1, EPG5, ERICH6B, EVC2, FAM120C, FAM217A, FARSB, FBN1, FHL3, FKBP11, FLNC, FNDC9, FOXD4L4, FOXD4L5, FOXF1, FRG1, FRMPD3, GCM2, GCNT2, GMCL1, GOLGA6C, GOLGA6L2, GPHB5, GRIN3B, H2BW2, HADH, HBZ, HCRT, HNF1A, HOMEZ, HOXB1, HRCT1, ICOSLG, IGSF9, IL34, IRF2BPL, ITGA10, ITGB2, JARID2, KANK3, KCNJ12, KCTD16, KCTD19, KIF21A, KMT2B, KRT1, KRT2, KRT24, KRTAP10-2, KRTAP13-2, KRTAP5-5, KRTAP5-8, LDLR, LLGL1, LMAN1, LRP5, LRRC49, LRRIQ1, LSR, MAML2, MARK4, MBD3, MEGF8, MFHAS1, MGAT4A, MPP3, MRPL2, MS4A14, MTCL1, MTMR11, MTR, MUC19, MUC6, MYO3B, NBPF10, NCOA3, NCOR2, NEB, NFATC4, NGEF, NHSL1, NOX1, NPIPA8, NR2E3, NUDT11, NUDT18, NXPH4, OLFM1, OLIG1, OR13C2, OR13C5, OR5M1, OR7G3, ORAI1, OTUD7A, P2RX7, PALM2AKAP2, PCDHGC3, PHF2, PHLDA1, PKD1L3, PKP4, PLEKHA2, PMP22, POR, POU3F3, PRB3, PRIM2, PRKD2, PRKDC, PRKN, PROS1, PRRT4, PRX, PTCH2, PTCHD3, PTPRZ1, QRICH2, QTMAN, RAD51AP2, RALY, RBIS, RBM28, RBMX, RBMXL3, REC8, RHOXF2, RIBC2, RIMBP3, RIMBP3B, RIMBP3C, RMND1, RP1L1, RTN3, RTTN, SALL1, SCARF2, SETBP1, SFRP1, SH2D5, SH3PXD2B, SHE, SHROOM4, SLC28A2, SLC36A3, SLC38A10, SLC9A5, SMPD1, SNRK, SNRNP200, SNTA1, SNTG2, SOX11, SP100, SPATA31C1, SPMIP7, SPRR3, SRRM2, STRC, SVIL, SYN2, SYNE4, TAF15, TBC1D31, TCHH, TENM1, TGIF1, TICAM1, TMEM125, TMEM151B, TMEM175, TMPRSS6, TNS2, TOP6BL, TOX2, TP53TG3B, TP53TG3C, TRAK1, TRIM29, TRIOBP, TRPS1, TSEN2, TSPOAP1, TSPYL2, TTLL2, TTLL8, UAP1, USP24, USP36, VCX, VPS11, VTA1, WDR37, YKT6, YTHDF3, ZBTB33, ZBTB49, ZC3HC1, ZDHHC3, ZFHX3, ZNF384, ZNF408, ZNF443, ZNF480, ZNF501, ZNF516, ZNF518A, ZNF527, ZNF543, ZNF579, ZNF98, ZP3, ZRSR2

Column: supp_mcs.a001388_TableS1.xls-Global-clinvar_symbol; supp_mcs.a001388_TableS1.xls-Clinical_Clinvar-clinvar_symbol
Caption: Supplemental Material
Genes (7): C7, COL11A2, EVC2, LDLR, SNRNP200, SNTA1, TSEN2

Column: supp_mcs.a001388_TableS1.xls-Clinical_Clinvar-Gene_Summary; supp_mcs.a001388_TableS1.xls-Clinical_Clinvar-Annovar_Gene_refGene
Caption: Supplemental Material
Genes (272): ABCA2, ABO, ABTB3, ACSM2A, ADAMTS17, ADCK5, ADM2, AHNAK2, AK9, ALDH1B1, ALDH3A2, ALDH3B1, ANGPTL1, ANKS1A, ANO7, ANXA4, AQP7, ARHGEF17, ART5, ASB10, ASCL1, ASPDH, ASPHD1, ATF7IP2, ATP11B, ATRX, B3GNT6, BAIAP2L2, BCKDHA, BHLHE22, BRI3BP, C17orf100, C6, C7, CACNA1A, CCDC33, CCNQ, CCZ1, CD163L1, CDH2, CDHR2, CHD3, CHD5, CHRFAM7A, CHRNA7, CILP, CKAP4, CLEC11A, CMC1, COL11A2, COL18A1, COL24A1, CPO, CPSF1, CRIM1, CYP3A5, CYP4F8, DCAF7, DHDH, DMPK, DNAH12, DNAI3, DNHD1, EFCAB12, ENTREP1, EPG5, ERICH6B, EVC2, FAM120C, FAM217A, FARSB, FBN1, FHL3, FKBP11, FLNC, FNDC9, FOXD4L4, FOXD4L5, FOXF1, FRG1, FRMPD3, GCM2, GCNT2, GMCL1, GOLGA6C, GOLGA6L2, GPHB5, GRIN3B, H2BW2, HADH, HBZ, HCRT, HNF1A, HOMEZ, HOXB1, HRCT1, ICOSLG, IGSF9, IL34, IRF2BPL, ITGA10, ITGB2, JARID2, KANK3, KCTD16, KCTD19, KIF21A, KMT2B, KRT1, KRT2, KRT24, KRTAP10-2, KRTAP13-2, KRTAP5-5, KRTAP5-8, LDLR, LLGL1, LMAN1, LRP5, LRRC49, LRRIQ1, LSR, MAML2, MARK4, MBD3, MEGF8, MFHAS1, MGAT4A, MMP28, MPP3, MRPL2, MS4A14, MTCL1, MTMR11, MTR, MUC19, MUC6, MYO3B, NATD1, NBPF9, NCAM1, NCOA3, NCOR2, NEB, NFATC4, NGEF, NHSL1, NOX1, NR2E3, NUDT11, NUDT18, NXPH4, OLFM1, OLIG1, OR13C2, OR13C5, OR5M1, OR7G3, ORAI1, OTUD7A, P2RX7, PALM2AKAP2, PCDHGC3, PHF2, PHLDA1, PKD1L3, PKP4, PLEKHA2, PMP22, POR, POU3F3, PRB3, PRIM2, PRKD2, PRKDC, PRKN, PROS1, PRRT4, PRX, PTCH2, PTCHD3, PTPRZ1, QRICH2, QTMAN, RAD51AP2, RALY, RBIS, RBM28, RBMX, RBMXL3, REC8, RIBC2, RIMBP3, RMND1, RP1L1, RTN3, RTTN, SALL1, SCARF2, SETBP1, SFRP1, SH2D5, SH3PXD2B, SHE, SHROOM4, SLC28A2, SLC36A3, SLC37A4, SLC38A10, SLC9A5, SMPD1, SNRNP200, SNTA1, SNTG2, SOX11, SP100, SPATA31C1, SPMIP7, SPRR3, SRRM2, STRC, SVIL, SYN2, SYNE4, TBC1D31, TCHH, TENM1, TGIF1, TICAM1, TMEM125, TMEM151B, TMEM175, TMPRSS6, TNS2, TOP6BL, TOX2, TRAK1, TRIM29, TRIOBP, TRPS1, TSEN2, TSPOAP1, TSPYL2, TTLL2, UAP1, USP24, USP36, VCX, VPS11, VTA1, WDR37, YKT6, YTHDF3, ZBTB33, ZBTB49, ZC3HC1, ZDHHC3, ZFHX3, ZNF384, ZNF408, ZNF443, ZNF480, ZNF516, ZNF518A, ZNF527, ZNF543, ZNF548, ZNF579, ZNF772, ZNF98, ZP3, ZRSR2

Column: supp_mcs.a001388_TableS1.xls-Clinical_Clinvar-Annovar_Gene_knownGene
Caption: Supplemental Material
Genes (270): ABCA2, ABO, ABTB3, ACSM2A, ADAMTS17, ADCK5, ADM2, AHNAK2, AK9, ALDH1B1, ALDH3A2, ALDH3B1, ANGPTL1, ANKS1A, ANO7, ANXA4, AQP7, ARHGEF17, ART5, ASB10, ASCL1, ASPDH, ASPHD1, ATF7IP2, ATP11B, ATRX, B3GNT6, BAIAP2L2, BCKDHA, BHLHE22, BRI3BP, C17orf100, C6, C7, CACNA1A, CCDC33, CCNQ, CCZ1, CD163L1, CDH2, CDHR2, CHD3, CHD5, CHRFAM7A, CHRNA7, CILP, CKAP4, CLEC11A, CMC1, COL11A2, COL18A1, COL24A1, CPO, CPSF1, CRIM1, CYP3A5, CYP4F8, DCAF7, DHDH, DMPK, DNAH12, DNAI3, DNHD1, EFCAB12, ENTREP1, EPG5, ERICH6B, EVC2, FAM120C, FAM217A, FARSB, FBN1, FHL3, FKBP11, FLNC, FNDC9, FOXD4L5, FOXF1, FRG1, GCM2, GCNT2, GMCL1, GOLGA6C, GPHB5, GRIN3B, H2BW2, HADH, HBZ, HCRT, HNF1A, HOMEZ, HOXB1, HRCT1, ICOSLG, IGSF9, IL34, IRF2BPL, ITGA10, ITGB2, JARID2, KANK3, KCNJ12, KCTD16, KCTD19, KIF21A, KMT2B, KRT1, KRT2, KRT24, KRTAP10-2, KRTAP13-2, KRTAP5-5, KRTAP5-8, LDLR, LLGL1, LMAN1, LRP5, LRRC49, LRRIQ1, LSR, MAML2, MARK4, MBD3, MEGF8, MFHAS1, MGAT4A, MMP28, MPP3, MRPL2, MS4A14, MTCL1, MTMR11, MTR, MUC6, MYO3B, NATD1, NCOA3, NCOR2, NEB, NFATC4, NGEF, NHSL1, NOX1, NR2E3, NUDT11, NUDT18, NXPH4, OLFM1, OLIG1, OR13C2, OR13C5, OR5M1, OR7G3, ORAI1, OTUD7A, P2RX7, PALM2AKAP2, PCDHGC3, PHF2, PHLDA1, PKD1L3, PKP4, PLEKHA2, PMP22, POR, POU3F3, PRB3, PRIM2, PRKD2, PRKDC, PRKN, PROS1, PRRT4, PRX, PTCH2, PTCHD3, PTPRZ1, QRICH2, QTMAN, RAD51AP2, RALY, RBIS, RBM28, RBMX, RBMXL3, REC8, RHOXF2B, RIBC2, RIMBP3, RIMBP3C, RMND1, RP1L1, RTN3, RTTN, SALL1, SCARF2, SETBP1, SFRP1, SH2D5, SH3PXD2B, SHE, SHROOM4, SLC28A2, SLC36A3, SLC37A4, SLC38A10, SLC9A5, SMPD1, SNRNP200, SNTA1, SNTG2, SOX11, SP100, SPATA31C1, SPMIP7, SPRR3, SRRM2, STRC, SVIL, SYN2, SYNE4, TBC1D31, TCHH, TENM1, TGIF1, TICAM1, TMEM125, TMEM151B, TMEM175, TMPRSS6, TNS2, TOP6BL, TOX2, TP53TG3B, TRAK1, TRIM29, TRIOBP, TRPS1, TSEN2, TSPOAP1, TSPYL2, TTLL2, UAP1, USP24, USP36, VCX, VPS11, VTA1, WDR37, YKT6, YTHDF3, ZBTB33, ZBTB49, ZC3HC1, ZDHHC3, ZFHX3, ZNF384, ZNF408, ZNF443, ZNF480, ZNF516, ZNF518A, ZNF527, ZNF543, ZNF548, ZNF579, ZNF772, ZNF98, ZP3, ZRSR2

Column: supp_mcs.a001388_TableS1.xls-Clinical_Clinvar-Annovar_Gene_wgEncodeGencodeBasicV19
Caption: Supplemental Material
Genes (271): ABCA2, ABO, ABTB3, ACSM2A, ADAMTS17, ADCK5, ADM2, AHNAK2, AK9, ALDH1B1, ALDH3B1, ANGPTL1, ANKS1A, ANO7, ANXA4, AQP7, ARHGEF17, ART5, ASB10, ASCL1, ASPDH, ASPHD1, ATF7IP2, ATP11B, ATRX, BAIAP2L2, BCKDHA, BHLHE22, BRI3BP, C17orf100, C6, C7, CACNA1A, CCDC33, CCNQ, CCZ1, CD163L1, CDH2, CDHR2, CHD3, CHD5, CHRFAM7A, CHRNA7, CILP, CKAP4, CLEC11A, CMC1, COL11A2, COL18A1, COL24A1, CPO, CRIM1, CYP3A5, CYP4F8, DCAF7, DHDH, DMPK, DNAH12, DNAI3, DNHD1, EFCAB12, ENTREP1, EPG5, ERICH6B, EVC2, FAM120C, FAM217A, FARSB, FBN1, FHL3, FKBP11, FLNC, FNDC9, FOXD4L4, FOXD4L5, FOXF1, FRG1, FRMPD3, GCM2, GCNT2, GMCL1, GOLGA6C, GOLGA6L2, GPHB5, GRIN3B, H2BW2, HADH, HBZ, HCRT, HNF1A, HOMEZ, HOXB1, HRCT1, ICOSLG, IGSF9, IL34, IRF2BPL, ITGA10, ITGB2, JARID2, KANK3, KCNJ12, KCTD16, KCTD19, KIF21A, KMT2B, KRT1, KRT2, KRT24, KRTAP10-2, KRTAP13-2, KRTAP5-5, KRTAP5-8, LDLR, LLGL1, LMAN1, LRP5, LRRC49, LRRIQ1, LSR, MAML2, MARK4, MBD3, MEGF8, MFHAS1, MGAT4A, MPP3, MRPL2, MS4A14, MTCL1, MTMR11, MTR, MUC19, MUC6, MYO3B, NBPF10, NCOA3, NCOR2, NEB, NFATC4, NGEF, NHSL1, NOX1, NPIPA8, NR2E3, NUDT11, NUDT18, NXPH4, OLFM1, OLIG1, OR13C2, OR13C5, OR5M1, OR7G3, ORAI1, OTUD7A, P2RX7, PALM2AKAP2, PCDHGC3, PHF2, PHLDA1, PKD1L3, PKP4, PLEKHA2, PMP22, POR, POU3F3, PRB3, PRIM2, PRKD2, PRKDC, PRKN, PROS1, PRRT4, PRX, PTCH2, PTCHD3, PTPRZ1, QRICH2, QTMAN, RAD51AP2, RALY, RBIS, RBM28, RBMX, RBMXL3, REC8, RHOXF2, RIBC2, RIMBP3, RIMBP3B, RIMBP3C, RMND1, RP1L1, RTN3, RTTN, SALL1, SCARF2, SETBP1, SFRP1, SH2D5, SH3PXD2B, SHE, SHROOM4, SLC28A2, SLC36A3, SLC38A10, SLC9A5, SMPD1, SNRNP200, SNTA1, SNTG2, SOX11, SP100, SPATA31C1, SPMIP7, SPRR3, SRRM2, STRC, SVIL, SYN2, SYNE4, TBC1D31, TCHH, TENM1, TGIF1, TICAM1, TMEM125, TMEM151B, TMEM175, TMPRSS6, TNS2, TOP6BL, TOX2, TP53TG3B, TP53TG3C, TRAK1, TRIM29, TRIOBP, TRPS1, TSEN2, TSPOAP1, TSPYL2, TTLL2, TTLL8, UAP1, USP24, USP36, VCX, VPS11, VTA1, WDR37, YKT6, YTHDF3, ZBTB33, ZBTB49, ZC3HC1, ZDHHC3, ZFHX3, ZNF384, ZNF408, ZNF443, ZNF480, ZNF516, ZNF518A, ZNF527, ZNF543, ZNF579, ZNF98, ZP3, ZRSR2

Column: supp_mcs.a001388_TableS1.xls-Clinical_Actionable-Gene_Summary; supp_mcs.a001388_TableS1.xls-Clinical_Actionable-Annovar_Gene_refGene; supp_mcs.a001388_TableS1.xls-Clinical_Actionable-Annovar_Gene_knownGene
Caption: Supplemental Material
Genes (5): DMPK, FBN1, LDLR, PROS1, SLC37A4

Column: supp_mcs.a001388_TableS1.xls-Clinical_Panel-Gene_Summary; supp_mcs.a001388_TableS1.xls-Clinical_Panel-Annovar_Gene_refGene; supp_mcs.a001388_TableS1.xls-Clinical_Panel-Annovar_Gene_knownGene
Caption: Supplemental Material
Genes (26): ALDH1B1, ALDH3A2, ATRX, BCKDHA, CHRNA7, DMPK, FBN1, FLNC, HADH, HNF1A, ITGB2, KRT1, KRT2, LRP5, MTR, NEB, NR2E3, PMP22, POR, PRX, RMND1, SALL1, SLC37A4, SMPD1, SNTA1, TSEN2

Column: supp_mcs.a001388_TableS1.xls-Clinical_Panel-Annovar_Gene_wgEncodeGencodeBasicV19
Caption: Supplemental Material
Genes (24): ALDH1B1, ATRX, BCKDHA, CHRNA7, DMPK, FBN1, FLNC, HADH, HNF1A, ITGB2, KRT1, KRT2, LRP5, MTR, NEB, NR2E3, PMP22, POR, PRX, RMND1, SALL1, SMPD1, SNTA1, TSEN2
